Paper: PMC9272035
Source: Rummagene, which extracts columns of genes from supplementary tables. Genes are given as human symbols even where the study used another organism, and not in the table's order.

Column: mmc1.doc-0-Gene
Caption: the p110α/p85α/CDots complex, based on 600 frames extracted from the trajectory, was provided in **Movie S1**  Multimedia component 1
Genes (6): ACTB, BMP2, DMP1, DSPP, FOXA2, RUNX2
